Source: Rummagene, which extracts columns of genes from supplementary tables. Genes are given as human symbols even where the study used another organism, and not in the table's order.

Genes (254): AADAT, ACTN3, ADAM9, AKAP5, AKR7A2, ALDH18A1, ANKRD1, ANLN, APLP1, AQP10, ARB2A, ARSB, ATG3, ATG5, ATM, ATP1A3, ATP6V0A4, BAX, BBS2, BCL7B, BCR, BMPR1B, BSCL2, BTK, BUB1B, C1RL, C2CD3, C6, CA2, CALHM1, CAMK2B, CARTPT, CASP2, CCDC87, CCL1, CCNA2, CD3E, CDC14B, CHTOP, CITED1, CLTRN, CSRP3, CXCL11, DERL2, DHRS3, DNAH1, DNAH7, DNAJA3, DRC2, DRC4, DRC9, DTL, DUSP22, DYSF, EMC10, EPGN, EPM2AIP1, EXOC2, F2RL3, FEZ1, FPR2, FXYD3, FXYD5, FYN, GABPB1, GAD1, GDF10, GEMIN5, GET4, GFAP, GFPT2, GJA8, GLI2, GNB2, GOSR1, GOT2, GRHL2, GSK3A, GUSB, H1-3, H3C6, HAL, HAP1, HDAC4, HEPACAM2, HEXB, HEYL, HIF1A, HNF4A, HNRNPF, HPX, HTRA1, IFNG, IKBKB, IKBKE, IKBKG, IL12A, IL18, IL27RA, INPP5K, INSR, KCNAB3, KCNJ9, KCTD10, KIF11, KRT77, KRT8, L1CAM, L3MBTL1, LAMTOR3, LIME1, LMNA, LOXL2, MAGOH, MAP3K5, MMACHC, MSH3, MX1, MYADM, MYLK, NANOS2, NAV3, NCK1, NCKIPSD, NDUFA9, NEK11, NEUROD1, NF1, NFKBIZ, NGEF, NIPBL, NME2, NOTCH1, NVL, OPRL1, OR2L5, OR4D10, OSM, P2RX3, PAEP, PAK1, PAX8, PBX1, PCDHGB1, PDE5A, PDGFD, PDGFRB, PEBP1, PEX3, PGAM1, PIK3R3, PINX1, PIP4P1, PKD2, PLCD1, PLPP1, POU2F3, PPP3CB, PRC1, PRIM2, PRKACA, PRKAR1A, PRKN, PSAP, PSMA2, PSMC2, PSMD8, PTK2, PTPRC, RAB11FIP3, RAB37, RAB3A, RAB7B, RAC1, RAD1, RAD23B, RAE1, RAF1, RARA, RARG, RBMS3, RELA, RFPL1, RHOH, RINT1, RNF207, ROCK1, RPL10A, RPL29, RPS27A, RTF2, RXRB, S100B, SCGB1A1, SCN3B, SEC61A2, SEMA3F, SETSIP, SGK1, SIAH1, SLC12A2, SLC12A6, SLC17A5, SLC2A5, SLC46A3, SLC8A3, SLIT2, SMPD2, SOHLH1, SORD, SOX10, SPATA20, SPIN2B, SPIRE1, SPTA1, SRC, SRSF6, STK39, SULF2, SYT15, SYTL4, TAF9B, TARBP2, TBL1XR1, TBX2, TGFA, TIMP2, TLR3, TMEM231, TNNT1, TNPO3, TNRC6A, TPCN1, TRIB3, TRIM56, TRPV1, TSG101, TSSK4, TYROBP, UBA52, UBASH3B, UBE2Q1, USP21, USP40, USP46, VLDLR, VPS4A, VPS4B, WAS, WNT1, WNT11, ZC3H15, ZFYVE28, ZSWIM4
Column: bt-30-1-98-supple2.xlsx-GO_BP-Unnamed_502

Genes (261): ACSS2, ACTL6A, ACVR2B, ADGRV1, AJUBA, APEH, APOA1, APOF, ATM, ATP1A4, ATP6V0A1, ATP6V1G2, ATR, BABAM2, BAG4, BCL2, BCL2L12, BMAL1, BMERB1, BMP5, BORA, BRINP3, BRMS1, C1QL4, CA3, CALM2, CCL2, CCL3, CD36, CD4, CDC5L, CDK10, CDON, CHMP3, CHMP5, CNNM4, COL18A1, CORO1C, CPNE1, CYP26B1, DDO, DEFB135, DGKE, DGKZ, DLL1, DYNLL1, ENOPH1, FASLG, FOXP1, FRMD7, FXYD4, GAD2, GAPVD1, GCNT2, GFI1, GFRA2, GJB2, GLI1, GLI3, GLP1R, GNB3, GORASP1, GPC3, GPD1, GPR32, GPR88, GREB1L, GSK3B, GYG1, H1-4, H3C11, HAMP, HAO2, HDAC9, HDDC2, HFE, HIP1, HNRNPH1, HRAS, IFT52, IL12B, IL1R2, IL31, ILK, INSRR, KCNJ10, KCNK16, KCNMB4, KDR, KIF25, KLF13, KLF4, KLHL17, KLHL22, LARS1, LCN2, LHX2, LMBRD1, LMOD3, LMX1A, LOC102724971, LPA, LRP6, LRRC14, LRRTM1, MAD2L1, MAK, MAP1A, MAP4K4, MAPK11, MAVS, MCOLN2, MEIOB, MET, MMP26, MNS1, MNX1, MSH2, MSH4, MSTN, MX2, MYO5A, NDRG2, NDUFA10, NEDD4, NEUROD2, NFATC2, NFE2L1, NFE2L2, NGDN, NIPBL, NLRC4, NPEPPS, NPNT, NPTN, NSMF, NSRP1, NUCKS1, NUP153, OAZ1, OPRM1, OR2G3, OR4D9, OR6N2, OTUB1, P2RX4, P2RY12, PAFAH1B1, PAM, PCBD2, PCDHGA11, PDPK1, PEX7, PGM1, PHOX2B, PIGQ, PLCG1, PNP, PPM1A, PPP3CC, PRDM11, PRKACA, PRKAR1B, PRKCB, PRKCE, PRKN, PRSS33, PRUNE1, PSEN1, PSMA3, PSMC3, PSMD9, PTBP2, PTPN3, PTPRJ, RAB3D, RAC1, RAC2, RAP1A, RASGRF1, RB1, RBBP6, REC114, RELB, RFX4, RHOA, RIPK2, ROR2, RORA, RPA1, RPL31, RXRG, S100A1, SAMHD1, SCGB1A1, SEH1L, SEMA5A, SERPINE1, SET, SFTPD, SGCA, SHC1, SIPA1L1, SLC12A3, SLC25A12, SLC25A46, SLC25A47, SLC2A4, SLC33A1, SLC6A17, SLC7A2, SLC9A1, SLIT1, SMAD3, SMARCAD1, SNAI1, SNX3, SOX15, SPDEF, SPTAN1, SRD5A1, SRRT, STAP1, STK26, TBX1, TBX5, TCL1B, TCTN1, TERT, TESC, TLR4, TLR7, TMEM67, TMSB10, TNF, TNNT2, TOX, TP63, TRAPPC10, TRPA1, TRPV1, TSPAN15, TWIST1, UAP1, UBA6, UBE2D4, UBE2S, ULK2, UNG, USP9X, VIL1, VPS13D, VPS37B, WASHC2C, WIPF1, WNT1, WNT2, WNT9A, XCL1, YTHDC2, ZMYND15
Column: bt-30-1-98-supple2.xlsx-GO_BP-Unnamed_503

Genes (255): ACACB, ACAT1, ACKR3, ACTN4, AGPS, AKR1C3, ANGPTL4, APIP, APOA4, APPL2, AQP1, ARHGAP22, ARHGAP30, ARID4B, ARL2, ASF1A, ATAD5, ATG12, ATP5PO, AUTS2, AXL, AZU1, BBS2, BBS4, BCCIP, BCL6, BICC1, BIRC2, C5AR2, CA4, CACNG5, CACNG8, CACYBP, CAMK1, CAMP, CAND1, CASP3, CASP8, CAV1, CBFA2T3, CBL, CCL3, CCL5, CD40, CDK5RAP1, CLDN1, CLIP3, CNEP1R1, CNNM3, CX3CL1, CYP26C1, DAPK2, DAPL1, DCXR, DEFB136, DOK2, DPP7, DUOX2, EIF2S3B, EMSY, EPGN, EVPLL, EZR, FOXB1, FXYD1, FZD3, FZD5, GALE, GAS6, GATA3, GFRA1, GH1, GLI1, GLI3, GLO1, GLS, GMFG, GNG3, GPER1, GPI, GPR15LG, GSTP1, GTSE1, H1-5, H3C8, HDC, HMGB1, HNRNPU, HRG, ID1, ID2, IGL, IL12RB1, IL36RN, ING2, IRF4, ISL2, KCNJ11, KCTD17, LCP1, LIMD1, LNPEP, LRP5, LRRC8C, LRRTM3, MAGEL2, MAP1A, MAP1B, MAP3K20, MAPK1, MAPK13, MASTL, MGMT, MID1IP1, MSH5, MSX1, MTMR6, MXD1, MYBPC1, MYLK3, MYO7A, NDUFAB1, NEDD4, NEUROG1, NEUROG3, NFE2L2, NFKB1, NHERF1, NHLH2, NHP2, NKX3-1, NKX3-2, NLGN2, NPPA, NRG1, OAZ2, OCRL, OR10V1, OR2G2, OR6K2, OTC, OTUD6B, P2RX5, PAK1, PAX2, PCDHGA10, PEX13, PICALM, PIH1D1, PINX1, PLA2G2F, PLA2G6, PLN, POLDIP3, PPP2R5C, PREPL, PRKACG, PRKAR2A, PRKCE, PRKD2, PSMA4, PSMC4, PSMD10, PTPN11, PTPRN2, PUM1, PYDC1, RAB11A, RAC2, RAC3, RAPGEF2, RASSF2, RDX, RELB, RHBDD1, RHOA, ROBO1, RPA2, RPL10A, RPL32, RUVBL1, S100A8, SAFB, SCARB1, SCPEP1, SELENOI, SELENOT, SEMA3E, SEMA5A, SERPINA1, SERPINF2, SETMAR, SHOX2, SIPA1, SIX4, SKIL, SLC11A1, SLC12A4, SLC24A5, SLC25A27, SLC34A1, SLC6A4, SLC9A2, SLC9A4, SLIT3, SMAD3, SMAD4, SMC3, SMYD3, SNAPIN, SOD1, SP2, SPAG9, SPTB, SPX, SRD5A2, SS18L1, ST8SIA3, STAT3, STEAP1, STK39, SYF2, SYNJ2BP, TBC1D4, TBX6, TERB1, TFAP4, TLR8, TMEM108, TMEM59, TNF, TNFAIP3, TNFAIP8, TNFRSF11A, TNNT3, TRAPPC2L, TREM2, TRIM39, TRIP11, TRPV4, TUBA4A, UBE2A, UBE2B, UNG, UPP1, WDFY1, WDR33, WDR45B, WFS1, WNT2, WNT3, WNT3A, WNT5A, WNT9B, ZDHHC20
Column: bt-30-1-98-supple2.xlsx-GO_BP-Unnamed_504

Genes (263): ACAA1, ACO1, ACVRL1, ALKBH1, ANKRD1, AP3B1, APC, APPL1, ARG2, ARHGDIA, ARHGEF2, ARL2BP, ASB1, ATP5MC2, ATP6AP1, ATP6V1B1, ATP7B, AZIN1, BAG4, BBS4, BCAT1, BCL3, BDH2, BGLAP, BIN1, BIRC3, BMPR2, CA5A, CACNG4, CACNG7, CALM3, CAND1, CASP4, CASP9, CAT, CAV3, CCL19, CCL5, CCND1, CD38, CD47, CD74, CDC6, CEP76, CER1, CHD1L, CHRNA10, CHST11, CNEP1R1, CNIH2, CNNM1, COL20A1, CREB3L2, CRYL1, CXCL12, CYP4F12, DEFB134, DKK3, DNAJC30, DNM3, DTL, DUOXA1, EGFL7, ELOVL4, EPX, ESPNL, FBXO31, FBXW7, FGF18, FOXA1, FOXL2, FXYD3, GADD45GIP1, GATA4, GDF2, GET1, GFRA2, GH2, GHRHR, GHRL, GLI2, GLRX2, GNG4, GPLD1, GPR33, GRK5, H1-6, H2BC1, H3C12, HEXA, HMGB2, HPGD, HTRA2, IFT20, IFT74, IGLL1, IHO1, IL13, IL22, INAVA, INHA, IQGAP1, IRAK4, IRS2, ISL1, IST1, ITGA6, ITSN2, KCNJ12, KMO, KRT18, LMO4, LOXL2, LRAT, LRP6, LRRC26, LRRN3, LTN1, MAP2, MAP2K3, MAPK3, MATR3, MCM8, MEAF6, MEIOC, MGST1, MID1IP1, MOXD1, MSH6, MSX2, MT3, MTMR7, MYBPC2, NAB1, NANOG, NANOS3, NCOA1, NDC1, NDUFB1, NEDD8, NEURL1, NEUROD2, NF2, NFKBIA, NIBAN2, NMB, NPLOC4, NRAS, NUDT15, OPHN1, OR2C3, OR2T7, OR6X1, OTOP2, OXCT1, OXSR1, P2RX7, PCDHGA9, PCLO, PDCD5, PDZD11, PELI2, PF4, PFKFB1, PHF1, PIK3R4, PKN2, PLA2G10, PML, POLD1, PPP1CC, PPP1R1A, PPT1, PRDX5, PRDX6, PRKN, PRMT1, PROK2, PROX1, PSMA1, PSMC5, PSMF1, PTF1A, PTH1R, PTPN12, PTX3, PURA, RAB3A, RAC3, RAD18, RALA, RCHY1, RDX, RELA, RGN, RHOB, ROCK1, RPA3, RPL34, RRAS, S100A9, SCG2, SEMA4A, SERP1, SERPINA4, SHH, SIGLEC1, SIX1, SLC13A5, SLC26A6, SLC9A3, SLPI, SMAD2, SMAD6, SMARCC1, SNU13, SP1, SPG21, SPTBN1, SRGAP2C, SRPK1, SSNA1, STAP1, STARD13, STRBP, STXBP5L, STYXL1, SUCNR1, SYT13, TAB3, TACSTD2, TBC1D3B, TBX2, TBX3, TESPA1, TFDP1, TIFAB, TMEM165, TNC, TNR, TOP2A, TP73, TSSK2, TUBB2B, TUBG1, TXN2, UBE2B, UCHL1, VAMP8, VAV1, VCP, VIRMA, WDR83, WNT11, WNT3, WNT5A, WNT5B, XAB2, XBP1, YY2, ZFX, ZFYVE19, ZNF345
Column: bt-30-1-98-supple2.xlsx-GO_BP-Unnamed_505

Genes (252): ACVRL1, AFF3, AIFM1, AMACR, AMBP, ANAPC11, ANKRD17, ARFIP1, ARHGAP12, ARHGEF2, ARNT, ASB4, ASCL1, ATP23, ATP6V0A1, ATP6V1F, ATP7A, ATP8A2, B3GAT3, BAG3, BCL11B, BCL2, BCL6, BEST4, BID, BMI1, BMP4, BMP6, BRMS1, BSCL2, BTBD17, C1GALT1, CA6, CALR, CAPRIN1, CAPRIN2, CASP5, CBFA2T2, CBFB, CBLC, CCDC39, CD38, CD40, CD47, CD63, CD81, CEACAM1, CHMP4C, CREB3L1, CREB3L2, DEFB103B, DGAT1, DIRAS3, DTNBP1, DYNLL1, EIF2AK2, EPS8L2, FBLIM1, FGF20, FHOD3, FIS1, FOXA2, GAB2, GHR, GIP, GLCE, GLI3, GLUD1, GNAI2, GNG5, GNPTAB, GPC3, GPX1, H2AZ1, H3C10, HEXB, HID1, HMGN1, HNF1B, HPGD, HRH4, HSBP1, HSD3B1, HSPA1A, HTRA2, HVCN1, HYAL1, HYAL2, ID4, IGF1, IHH, IL13RA2, INHBA, IQGAP1, ITGA1, ITGA5, IZUMO1, JADE1, KCNJ13, KCNMB3, KDM2B, KDM4D, KDM6A, KRAS, LEF1, LGR4, LIF, LNX1, LRP1, LRP5, MAP2K5, MAP4, MAPK1, MAPKAPK5, MAX, MT1X, MTHFR, MTMR4, MYBPC3, MYOCD, NAB2, NBAS, NDUFB2, NELL1, NFATC2, NGF, NGFR, NME1, NODAL, NPHP4, NR1H4, NRP1, OLR1, OPRM1, OR2L5, OR51E2, OR5V1, OR6M1, OTX1, OXT, P2RY1, P2RY12, PAK1, PAK3, PAK5, PALM3, PAM, PAN3, PARS2, PAX2, PCDHGA7, PDE4B, PDZD7, PDZK1, PELI1, PFKFB2, PGM3, PHF2, PHYH, PID1, PIPOX, PKP4, PLCE1, PLPP3, POLD2, PPAN, PPP3CA, PRKAG1, PRKAR2B, PSMA1, PSMA5, PSMC6, PSMD6, PTPN2, PTPRA, PURB, PYGB, PYGO2, QDPR, RAB1A, RAB3GAP2, RAB4A, RAP1GAP, RAP1GDS1, RFPL1, RHOC, ROBO1, RORA, RPL26, RPL30, RPL35A, RPL5, RTN4R, S100A1, SCCPDH, SENP6, SERPINB6, SH3YL1, SHC2, SLC25A12, SLC26A11, SLC9A5, SMAD3, SMAD7, SMYD2, SNAP25, SNCA, SPP1, SPTBN2, SQLE, SRY, SUFU, SULT4A1, SYCE2, SYT3, TBC1D28, TBC1D3C, TBX21, TBX5, TEC, TENT4B, TFCP2L1, TFDP2, THADA, THOC3, TIMELESS, TLR9, TMEM165, TOP2B, TP63, TPD52L1, TPM1, TRPV6, UBE2K, UBE2W, UBXN8, UCN, UQCRQ, USP47, VCAM1, VIM, VPS18, VPS26A, WHRN, WNT5A, WNT7A, WTAP, XRCC5, YWHAB, ZC3HAV1, ZEB2, ZIC1
Column: bt-30-1-98-supple2.xlsx-GO_BP-Unnamed_506

Genes (260): AAR2, ACKR3, AMIGO2, ANKRD27, ANXA1, AOAH, APAF1, APOD, ARHGEF10, ARRB2, ASF1B, ATP6V0C, ATP6V1H, B4GALT4, BBS9, BCAS3, BCAT2, BCR, BIK, BIRC2, BMAL1, BMP4, BMP7, BNIP3, BRCA2, CA7, CACNA1B, CADPS2, CAMK2D, CASQ1, CBR4, CCNB2, CCNB3, CD244, CD2AP, CDH26, CELSR1, CENPH, CHORDC1, CNOT3, CNOT7, COX7A2L, CPLX3, CX3CL1, CYP39A1, CYP7B1, DAZAP2, DCDC1, DNAJA3, DNAJB14, DNAJC3, DOCK8, DPF2, DSTYK, DYNAP, EIF2AK2, FAM20C, FARP2, FBXL18, FBXW7, FKBP6, FMN1, FXYD7, GAB2, GALK1, GAS6, GBA1, GDNF, GFRA3, GIPR, GLB1, GLP1R, GLUL, GNAI2, GNAI3, GNG3, GNG7, GPAA1, GPAM, GPATCH3, GPR37L1, GPRC5B, GREM1, H1-1, H3C2, HAND1, HERC2, HFE, HRH1, HSD17B12, HSD3B2, HSPA1B, IBSP, IDI2, IKBKB, IL15, INHBB, INPP5J, ITGA2, ITGB1BP1, ITGB2, ITSN2, KANK3, KCNG4, KCNJ14, KCNK10, KCNQ4, KLK13, KMT2A, KRTAP5-9, LAMA5, LIG4, LRP4, LTN1, MACROH2A1, MADD, MAG, MAP6, MAPK1, MAPK3, MICAL1, MT3, MUC1, MYH11, NAGLU, NCOR1, NDUFB3, NEURL1, NEUROG3, NFE2L1, NFE2L2, NKX3-1, NKX6-1, NME2, NME5, NOS3, NOX5, NPFFR1, NR1D1, NRP1, NSD2, NUB1, NUGGC, NUMB, NUP153, NUP54, NUP62, OR10G4, OR2B2, OR2G3, OR56A5, ORM1, OTX2, OXTR, P2RY12, P2RY2, PAPPA, PAX5, PCDHGA6, PCK1, PEX2, PIGA, PIK3CA, PIK3CD, PIM3, PKIB, PLCH2, PLN, PPP1R2, PPP3CC, PRKCD, PRKD2, PRRX1, PSEN1, PSMA2, PSMA6, PSMD1, PSMD10, PSMD11, PTPN6, PTPRE, PYGL, RAB11A, RAB6A, RAB8B, RAC3, RANBP1, RAP2A, RAPGEF1, RIMS2, RND3, RNF31, RNF4, ROCK1, RPL11, RPL36AL, RPL39, RPS3, S100A7, SARNP, SCARA3, SCUBE1, SEMG1, SGMS1, SH3GL3, SIRT7, SLAMF8, SLC11A1, SLC25A41, SLC4A2, SMAD4, SNCA, SNCB, SNX33, SNX4, SOCS1, SOCS2, SOD1, SPATA46, SPINK6, SPTBN2, SRC, SRD5A1, STAB2, STK24, STX19, SVIP, TAS2R5, TBX3, TCF15, TCF7L2, TFE3, TGFA, TIAM2, TLX2, TMEM108, TNFRSF12A, TNFRSF21, TP53, TRAF2, TREML4, TRIL, TRPC1, UBB, URI1, USP10, USP4, VASP, VIP, VRK3, WLS, WNK1, WNT6, WNT7B, WWTR1, YES1, YWHAB, YWHAE, ZDHHC24, ZW10
Column: bt-30-1-98-supple2.xlsx-GO_BP-Unnamed_507

Genes (257): A4GNT, ACTN2, ADGRB1, ADIPOQ, AKAP8L, ANGPT2, ANO1, ANXA2, APOE, ARAF, ARRB1, ASB2, ASIC3, ATG12, ATP5MC3, ATP6AP1, ATP8A2, AVP, B4GALT3, BCCIP, BDKRB2, BIRC6, BMP4, BMPR1B, BMPR2, BTG2, CA9, CARMIL1, CASP3, CASQ2, CBLB, CCL3L3, CD14, CDK1, CDS2, CFLAR, CHMP2A, CHP2, CLEC1B, CLOCK, CSAD, CSRP3, CTC1, CTR9, CYFIP2, DACT1, DEF8, DHX16, DISP1, DOCK7, DRC4, DYNLL1, EIF2AK3, ELMO2, ERRFI1, EZR, FGF21, FNIP1, FOXRED2, FXYD6, G6PC3, GALK2, GALR1, GATA3, GDI1, GEM, GHRL, GIGYF2, GJA1, GLRA1, GM2A, GNAI3, GNG10, GOLGA2, GORASP1, GP1BA, GPR21, GRHL2, GRN, HAND1, HAS3, HCFC2, HERPUD1, HGD, HMGB1, HNRNPA2B1, HOXA2, HSD11B1, HSF1, HSPA6, ICAM1, IFNG, IGBP1, IL18, IL1B, INHBC, INTS13, ITGB1, KCNE2, KCNJ15, KIF20B, KRT1, LBP, LIMK1, LRIG2, LRP5, LRPAP1, LUM, MADCAM1, MAFB, MAG, MAP2, MAPK3, MAPT, MBD3, MBD4, MDM2, METTL3, MIEN1, MKKS, MMP3, MOAP1, MTNR1B, MYO1C, NCOR2, NDUFAF2, NDUFB4, NEDD4, NFE2L2, NFKB1, NGDN, NGEF, NLRP12, NME1, NMNAT1, NOTCH1, NOTCH4, NPS, NQO2, NUB1, OR10G7, OR12D3, OR2G2, OR5T1, ORM2, OVOL2, P2RY4, PAK2, PAX2, PAX6, PCBP4, PCDHGA5, PCK2, PCSK6, PDE4D, PDGFB, PELI2, PIGC, PIK3CB, PIK3R1, PJA2, PKN1, PLXNA4, PLXNB2, PPP3R1, PRKN, PRMT2, PRNP, PSMA3, PSMA6, PSMA7, PSMD12, PSMD2, PTPN11, PTPRC, PTPRG, RAB27B, RAF1, RAN, RANBP2, RASA1, RASAL3, RB1, REST, RHBDF2, RHOG, RIOK3, RNF121, RNF5, RORA, RPL37, RPS19, RPS3, RPS6KA3, RPS6KB1, RUBCN, SALL3, SEMA5B, SERPINB10, SESN1, SFRP1, SHPRH, SIN3A, SKI, SKIL, SLC25A42, SLC34A1, SLC6A3, SLF2, SMAD5, SMTNL2, SNAP23, SNCA, SNX16, SOD1, SOS1, SPACA5, SPDEF, SPI1, SPMIP6, SRD5A2, SRF, ST14, STAP1, SUN2, TAOK2, TCF21, TCF3, TFRC, TGFB1, TIGAR, TM2D1, TNFRSF21, TNFSF11, TP53BP1, TPGS1, TRAF6, TRAK2, TRAPPC1, TREM2, TRIM37, TRPC3, TRPC4AP, UBE2B, UBE2Q1, ULK1, USP8, VEGFA, WNT5A, WNT7A, WNT8A, XDH, YWHAE, YWHAG, YWHAH, ZDHHC23, ZMYND8
Column: bt-30-1-98-supple2.xlsx-GO_BP-Unnamed_508

Genes (257): ABL2, ACTC1, AIG1, AKR1D1, ANGPT2, ANGPT4, ANKS4B, APBB1, APEX1, ARFGAP3, ARHGAP1, ARHGAP40, ARHGEF1, ARHGEF7, ATF1, ATF7IP, ATOH1, ATP5MGL, ATP8B1, AURKB, B4GALT2, BACH1, BAMBI, BDKRB1, BIRC3, BLK, BOK, BRAF, BRCA2, C5, CA12, CALR, CAPRIN2, CARTPT, CCNH, CD19, CDC42, CDKL1, CFAP298, CNPPD1, CRTAM, CTR9, DBF4B, DBNDD2, DGKD, DISC1, DNAJC27, DYSF, EIF2AK2, EIF4ENIF1, ERLEC1, EXOSC10, FAM162A, FAM53B, FBXL18, FBXL2, FBXL8, FERMT3, FXYD5, G6PC2, GATA1, GDNF, GLRA2, GNAI2, GNG11, GNRH1, GPATCH2, GPC1, GPLD1, HAND2, HBB, HCFC1, HMGB2, HNRNPD, HSD11B2, HSPA8, HVCN1, HYAL2, ICAM2, IDO1, IFT172, IFT80, IGF1, IGF2, IL1R1, IMMP2L, INS, IRS2, ITGB3, ITIH1, JPH4, KCMF1, KCNAB1, KCNB2, KCNJ16, KCNK4, KCNMB4, KLF4, KRT2, KSR1, LALBA, LAMTOR3, LCN2, LIMS1, LIPG, LRPAP1, LRRCC1, LSM14A, LTF, MAEL, MAP1A, MAP2K4, MAP3K13, MAPT, MARK1, MBL2, MDM4, MKKS, MTHFD1L, MTMR1, MTRFR, MUC1, MYADM, MYB, MYOM2, MYOZ1, NAGPA, NCKIPSD, NDRG4, NDUFB5, NGF, NLGN3, NME2, NMNAT1, NODAL, NPHP1, NPM1, NR1H4, NR4A3, NT5C, NTN1, NTN4, OR2C3, OSM, P2RX1, P2RY12, P2RY6, PAFAH1B1, PAX6, PAX7, PCDHGA4, PCSK9, PDCD4, PDGFRB, PIGF, PIGR, PIK3CG, PIP4K2A, PLA2G6, PLPPR4, PML, POLR1A, PPEF2, PPM1F, PRKACA, PRKAR1A, PRKN, PRNP, PSMA4, PSMB4, PSMD13, PSMD3, PTPRJ, PURG, RAB25, RAB3A, RAB8A, RAB8B, RAC1, RAD54B, RANBP2, RANGAP1, RARA, RELA, REXO2, RGCC, RGS2, RNF6, RORC, RPL37A, RPS27A, RPS6KA1, RPS6KB1, RWDD3, SAT1, SEC14L1, SERPINB3, SERPINF1, SFRP4, SGK3, SHISA7, SIGLEC5, SIPA1, SKP1, SLC39A4, SLC6A4, SLC9C1, SLC9C2, SLIT2, SLITRK6, SLURP2, SLX1A, SMAD3, SMAD7, SMARCA2, SMO, SNCA, SNX1, SOX18, SOX9, SPO11, SPTAN1, SRRM4, SRSF5, STAP1, STMN1, SUFU, SV2A, TGFB1, TIMM50, TIMP2, TK1, TMCO6, TP53BP2, TRIM24, TRPV4, TRPV5, TXNDC12, UCHL1, UIMC1, VANGL2, VTCN1, WARS1, WNT1, WNT7B, WNT8B, WRAP53, XBP1, XPO1, YWHAG, YWHAH, ZEB2, ZFP36, ZFP36L1, ZFYVE16, ZNF385A, ZSWIM4
Column: bt-30-1-98-supple2.xlsx-GO_BP-Unnamed_509

Genes (256): ABCC1, ADIPOQ, ALOXE3, ANGPT2, ANXA3, APOE, ARHGEF2, ASAH2, ASAP1, ATP2C2, ATP5ME, ATP7A, B3GALNT1, BAD, BCL2, BDKRB2, BLK, BMP2, BMP7, BNIP3, BOLL, BPI, BRCA1, BRSK1, BSND, C1QBP, C5AR1, CALB1, CAPZA3, CAV1, CBY1, CCL19, CCL28, CD151, CD46, CEACAM1, CEP135, CEP290, CFAP44, CFLAR, CHAC2, CHMP3, CHMP4C, CHRDL1, CHST11, CNOT3, CPNE1, CRACR2A, CREG1, DCXR, DEPDC7, DIXDC1, DNAJA1, DNMT3L, DTNBP1, DYNLT2B, ECSCR, EIF2AK3, EIF3A, EPS8L1, FBXO40, FBXO7, FIS1, FOXQ1, FRAS1, FXYD4, GALT, GATA2, GCC2, GCG, GCLC, GFAP, GJA5, GLP1R, GLRB, GNAS, GNGT1, GOLPH3, GPR27, GSDMD, HCLS1, HES1, HIGD1A, HMGCR, HMHB1, HNRNPU, HOXC8, HSD17B1, HSP90AA1, ICAM3, IFNL1, IFNW1, IGFBP3, IL2, IL23A, IL36G, INPP5K, INS, INSR, ITIH2, ITK, KANK2, KCNK1, KPNA6, KRT3, LAPTM4B, LCK, LCP1, LMAN1, LTF, LY6E, MAF, MAP1B, MAP3K14, MATN2, MBTPS1, MCF2, MCTS1, MECP2, METRNL, MGME1, MIPEP, MYC, NAP1L1, NCKAP5, NDUFB6, NEK9, NEUROD1, NGFR, NHERF1, NIPSNAP2, NNMT, NOP2, NOS1, NPPA, NPRL3, NPTN, NRG1, NRP1, OAZ3, OR5V1, OR8B3, OXCT1, P2RX7, P2RY11, PARL, PAX7, PBX3, PCDH17, PCDHGA3, PDE3B, PEBP1, PIGH, PIK3C2A, PIK3R1, PINK1, PIRT, PITX2, PLA2G6, PLVAP, POLE3, POU2F3, PPEF1, PPP1R8, PRKACG, PRKAG2, PRKD1, PRKD2, PRKD3, PROX1, PSMA5, PSMB1, PSMD4, PTCD1, PTEN, PTN, PTPRR, PTPRS, RAB20, RAN, RAP1A, RARA, RARB, RASAL1, RGS4, RIMS2, RNF212, RNF8, RPL38, RPL5, RPS19, RPS3, RPS6KA3, RTN4R, RTP3, RYR2, SAFB2, SAXO6, SEMA3G, SENP3, SFN, SGMS1, SHISA9, SKI, SLC1A2, SLC25A34, SLC9A1, SMAD4, SNX1, SNX2, SOCS1, SOCS6, SP1, SPSB1, SPTBN5, SRI, SRPX, STAR, STEAP1, STMN1, SUCLG1, SYT17, TAC1, TBX4, TDP1, TELO2, TFAP2A, TIGAR, TK2, TMCO1, TMEM38B, TNF, TNFRSF21, TP73, TRAK2, TRPV5, TTF2, TXNDC11, USP21, USP34, UVRAG, WIPI2, WNT10B, WNT2, WNT4, WNT8A, XDH, YBX3, YES1, YWHAB, YWHAH, YWHAZ, ZFP36L1, ZNF106, ZNF35, ZNF804A
Column: bt-30-1-98-supple2.xlsx-GO_BP-Unnamed_510

Genes (256): ACP6, ADAMTS4, AKAP4, AMOTL2, ANG, ANO1, ARHGAP18, ARHGAP6, ARHGEF2, ARRB2, ASIC2, ASNS, ATP11C, ATP5PF, ATP5PO, ATP8A2, AXL, AZU1, B3GALT2, BAX, BCL9L, BDKRB1, BDNF, BMAL1, BMPR1A, BUD13, CACNB2, CALCA, CASP8, CASQ2, CAV2, CBL, CBLIF, CCL2, CCL21, CCL28, CCN1, CD99L2, CDC14B, CDC6, CDON, CENPQ, CEP192, CEP290, CEP63, CHMP7, CHRAC1, CNOT4, CNTN6, COL25A1, COX5A, CPEB1, CRLF2, CROCC, CYRIB, DACT1, DGKI, DNAI1, DPM1, DRC1, ECE2, EDEM1, EIF5A2, EZR, FAM162A, FKBP8, FNBP1L, FXYD7, GAK, GAMT, GAPDH, GAS1, GATA3, GCK, GCLM, GH1, GLRA1, GLS, GNGT2, GNS, GPER1, GPI, GPRC5C, H2BC21, H3C13, HACD3, HAND2, HDAC1, HECA, HELLS, HIPK2, HMMR, HOXC10, HPCA, HSD17B3, HSF1, HSP90AB1, HSPA1A, IBTK, ICAM4, IFT46, IGF1R, IL2RA, INPP5D, IQGAP1, IRAK1, ITIH3, KCNK2, KCNMB4, KLF4, KRT4, LBP, LCN2, LEP, LONP1, LRP8, LY6H, MACROH2A2, MAGEA1, MAP2, MARVELD3, MCF2, MDM2, MEFV, MEIS2, MKKS, MMP12, MTG2, MYD88, MYO1G, MYOD1, NAP1L2, NCALD, NDC1, NDUFB7, NEUROG1, NIPBL, NKX2-2, NOG, NOL11, NOTCH1, NOX1, NPPC, NPTN, NR1I2, NUP62, OR2B2, OR8A1, P2RX7, P2RY12, PA2G4, PAK1, PAN3, PAX1, PBX1, PCDHGA2, PCK1, PDE5A, PEBP1, PEX10, PFKFB1, PFN3, PHOX2B, PICK1, PIK3C2A, PIK3CD, PIK3R2, PINK1, PKNOX1, PLEKHG4, POFUT3, PPT1, PRKCD, PSEN1, PSMA6, PSMB2, PSMD5, PSME1, PTCH1, PTPN2, PXN, RAB11A, RAB6A, RANBP1, RAP1GAP, RARB, RARG, RBP1, RDX, RET, REXO4, RGMA, RIMBP3, RIT2, RNF34, ROBO4, RPL11, RPL39, RPS7, RUFY2, S100A8, SART3, SATB1, SELENOK, SFPQ, SH3PXD2B, SHANK1, SLC12A2, SLC1A3, SLC22A8, SLC25A20, SNAP25, SNRPA1, SNX2, SOD1, SORL1, SPAG9, SRC, SREBF1, SRP14, STAT3, STAT5B, STC1, STRN3, STT3A, SUMO1, SVIP, TAS1R3, TBC1D5, TBCD, TCF7L2, TGFB1, TICRR, TKT, TLR4, TM7SF3, TMX2, TOP2A, TPR, TUBB8, TXN, UBASH3B, UBE2K, UNC80, WLS, WNK1, WNT5A, WNT8B, WNT9A, XRCC1, YWHAH, YWHAZ, ZAP70, ZDHHC13, ZEB2, ZSWIM4
Column: bt-30-1-98-supple2.xlsx-GO_BP-Unnamed_511

Genes (258): ABCB1, ACD, ACTC1, ADCY10, ADTRP, AMBP, ANGPT1, APAF1, APBB2, APP, ARHGAP8, ARHGDIA, ARHGEF2, ARHGEF7, ARID1A, ASF1A, ASS1, ATG5, ATP5IF1, ATP7B, B2M, B3GALT1, BCL6, BID, BLOC1S6, BMP10, BMP4, BMP5, BMPR1B, BOK, CACNB3, CAMK1D, CASP9, CASQ1, CBLB, CCL11, CCP110, CD27, CD84, CDA, CDC14A, CDC25A, CDK5RAP3, CDON, CEACAM1, CELF4, CHRNA9, CHTOP, CLIP3, CNGB3, CNOT6, CROCC, DDX18, DDX54, DERL2, DLG5, DLL4, DNAJA1, DPM2, DUOX2, EPS15L1, EXOC4, FBXO11, FBXO48, FBXO5, FBXW2, FERMT3, FUZ, FXYD6, GCG, GCNT2, GDF3, GHR, GJA1, GLRA2, GNRH1, GOT2, GPLD1, GPR37, HDAC2, HDAC3, HIGD1A, HINT1, HRAS, HSD17B2, HSPA1B, HSPD1, IGF1, IGSF10, IL17D, IL22, IL4, IL4I1, IRAK1, IRAK2, ITIH4, IVL, KCNAB2, KCNK3, KCNK6, KCTD21, KNL1, KRT5, LARS1, LAT, LAT2, LCN2, LEP, LEPR, LMNA, LMOD1, LSM1, LYN, MAG, MAGEA2, MAP1LC3A, MAP3K1, MAP6, MAPKAPK2, MBD3L4, MCIDAS, MDFIC, MDM2, MECP2, MEN1, MLXIPL, MPV17, MYH14, NAIP, NAP1L1, NAP1L3, NCKAP1L, NDRG2, NDUFB8, NECTIN2, NF1, NIPBL, NKX6-1, NLRP2B, NOD2, NOTCH2, NOTCH3, NPC1, NPHP3, NPM1, NPR2, NPTN, ODAD1, OGDH, OR12D3, OR1A1, OR6C1, PAEP, PANX2, PARD6B, PARP9, PAX2, PCDHGA1, PCK2, PCLO, PDGFA, PDPK1, PEA15, PEX12, PFKFB2, PGLYRP4, PHF5A, PICK1, PIGM, PIGP, PIK3C2B, PIK3CG, PIN1, PLA2G3, PLEKHA1, POLR2A, PPP1R10, PPP2R5A, PRKAG1, PRKCG, PRKCZ, PSEN1, PSMA7, PSMB3, PSMD10, PSMD6, PSME2, PSMF1, PTPN6, PYCARD, RAB11FIP3, RAB27A, RAB3A, RABGAP1, RAP1GDS1, RARG, RASIP1, RBP4, RBPMS2, RIMS3, RNASE10, RNF6, RPL41, RPS7, RTEL1, RTN4R, S100A7, S100A8, S100A9, SCYL2, SERPING1, SFRP1, SHANK1, SHC1, SIX4, SLC22A16, SLC25A23, SLC30A5, SLC8B1, SLC9A9, SLIT3, SNX33, SOD1, SORT1, SOS1, SOX2, SPARC, SRD5A1, SREBF2, SRGN, STAT5A, STC1, STIM1, STK10, STK39, TAOK3, TGFB1I1, TMSB4X, TNFSF11, TOP2B, TRIM27, TRPV4, TSG101, UBA52, UCN, USP10, WNT10B, WNT3A, WNT7B, WNT9B, WWTR1, YWHAB, YWHAZ, ZBTB16, ZEB1, ZFP41, ZNF205, ZNF622
Column: bt-30-1-98-supple2.xlsx-GO_BP-Unnamed_512

Genes (258): ABCB4, ACR, ACVR2B, AGFG1, AGO1, AKAP6, ALK, ANAPC13, ANGPT1, ANGPTL3, ANXA8, APOA1, AR, ARHGDIB, ARRB1, ASF1B, ASIC1, ATF4, ATG5, ATP2C1, ATP6V0A4, AXIN2, BAD, BAK1, BDH2, BGLAP, BMPR2, BRCA1, BRD7, C1QA, C2CD2L, CABS1, CASQ2, CCL2, CCL24, CCNA2, CD44, CDC25C, CEP70, CFAP69, CHMP1B, CLEC4G, CLIP3, CLSTN3, CORO1B, CRTAM, DONSON, DYNAP, EDEM3, EGLN1, EIF2AK1, FBP2, FBXO43, FBXW8, FERMT1, FFAR1, FFAR3, FOXB1, FXYD5, FZD5, GAPDHS, GART, GAS6, GCH1, GDF15, GEMIN2, GET3, GGH, GHRH, GJA4, GLI3, GLRB, GLTP, GLUD1, GNB4, GNRH2, GORAB, GPER1, GPI, GPRC5B, HAUS8, HDAC8, HEXB, HMGCL, HNRNPC, HOXD1, HSD17B4, HSPA1A, HSPA1L, HYAL2, IFIH1, IGF2, IGFBP1, IL4R, INKA2, INPP4B, IRAK2, ITCH, ITGB1BP1, ITK, JAK1, JPH1, KALRN, KCNMA1, KGD4, KRT6A, LDLRAD4, LETM1, LGALS8, LGALS9, LSM4, MAGI2, MAP3K5, MAP3K6, MAPT, MAX, MBD3L3, MECP2, MEIS1, MIEN1, MIF, MKKS, MSX1, MT4, MTA1, MTA3, NAP1L2, NAP1L4, NDUFA13, NDUFB9, NECAP2, NF2, NLRC4, NME1, NOX4, NPM1, NPPA, NR1H2, NSMF, NTNG2, NUCKS1, OR1D5, OR6C75, OTC, PAFAH1B2, PAK1, PARM1, PAX5, PCDHB15, PCM1, PEX13, PFKFB3, PFKM, PGAP3, PIK3C2G, PINK1, PKD1, PKM, PLCG2, PNP, POLR2B, PPM1A, PPP1R15A, PPP2CA, PRLH, PRPF31, PRR9, PSMB1, PSMB4, PSMD7, PTAFR, RAB11B, RAB3B, RAB5C, RASA1, RASSF3, RB1, RBPJ, REST, RFX3, RGS4, RHOT1, RIPK1, RND1, RNF40, RNF6, ROBO1, ROCK2, RPL36A, RPS27A, RSPH4A, RTN4R, RUVBL1, S100A12, S100A8, S100A9, SAMHD1, SCLY, SDCBP, SERPINE2, SFRP2, SGMS1, SHANK1, SHANK3, SIDT2, SLC37A1, SLC44A4, SLC52A2, SLC5A7, SLC6A20, SLC9A1, SLC9C1, SLIT1, SLMAP, SNX17, SNX6, SOS1, SOX3, SPAST, SRC, SRGAP2C, SRI, STAR, STAT5B, STK3, STX4, SUCNR1, TAC1, TBC1D22A, TBX4, TCAF1, TCF12, TESK1, TGFB2, TMEM117, TMEM8B, TNIP2, TP53, TP53INP1, TP63, TPI1, TSLIG3A, TSNAXIP1, TTK, TWNK, UBASH3B, UBB, WASL, WNT11, WNT16, WNT7A, WNT8A, YOD1, ZC3H12A, ZC3HAV1, ZFP36, ZP3, ZPR1
Column: bt-30-1-98-supple2.xlsx-GO_BP-Unnamed_513

Genes (248): ABCB1, ABITRAM, ACADL, ACTB, ADAM9, ADM2, AGFG2, AJUBA, ALOX12B, AMD1, ANGPT1, AP3D1, APOA2, ARFIP2, ARSB, ATP2B4, AZGP1, AZIN1, B2M, BCL2, BCR, BHLHE22, BIN1, BMP4, BMP7, CACTIN, CALM2, CASR, CATSPERZ, CAV1, CBX8, CCL2, CCL5, CCNB1, CD274, CDK11B, CEACAM6, CFAP157, CFP, CHCHD10, CIITA, CLIC6, CSDE1, CX3CL1, CXCL12, CXCL17, CYTH3, DHX33, DNAJC6, ELOVL4, EOMES, EPCAM, FAM3A, FBXW7, FEM1C, FFAR3, FPGT, FXYD4, GATA4, GBX1, GDF3, GEN1, GFUS, GHRHR, GLG1, GLS, GLUL, GMPS, GNRHR, GPLD1, GPR17, GSTO1, H3C13, HAP1, HECW2, HFE, HMGCR, HNRNPD, HOXD3, HSPA5, HTR3E, ID1, IFT140, IGFBP2, IHH, IL36RN, IL5, INPP5J, IRF1, ISL1, JAK2, JPH1, KCNMB1, KCNV1, KDM3A, KDM5A, KIDINS220, KIF24, KIF3B, KLF4, KLHL15, KRT6B, LGALS3, LGALS9, LIF, LMBR1L, LMCD1, LNPK, MAGED1, MAP2K4, MAP3K13, MAP3K20, MAPK1, MAPK12, MATN1, MBD1, MED12, MEF2A, MEIS2, MKI67, MRRF, MT2A, NAP1L3, NASP, NDUFA13, NDUFB10, NFIB, NME2, NOX1, NPHP3, NPM1, NPPA, NPPC, NR1H4, NSMF, NT5C3A, NUMBL, NUPR1, OR1E1, OR6C76, OXA1L, P3H1, PAGR1, PAK1, PAM, PAX6, PCDHB14, PCM1, PCNA, PDGFRA, PEX14, PFKFB4, PIAS1, PIK3C3, PKD2, PKP1, PLA2G6, PLAA, PLEK, PLEKHF1, PMPCB, PNKD, POLR2C, PPARG, PPP2R1A, PRDX1, PRKAA1, PRKAR1A, PRKCQ, PSMA3, PSMD8, PTEN, PTGS2, PTPN14, RAB11FIP1, RAB35, RAB5A, RAC1, RASA2, RIPOR2, RNF4, ROBO2, RORA, RPLP0, RSL1D1, RSPH1, RTP3, S100A9, SAA1, SAMM50, SCG2, SCO1, SDF4, SERPINA1, SERPINI1, SFRP4, SIGLEC15, SIN3A, SLAMF8, SLC25A22, SLC25A27, SLIT3, SLITRK2, SLX1B, SMAD3, SMARCA2, SMC3, SMURF1, SMYD3, SNAI2, SOX8, SOX9, SPP1, SREBF1, STC1, STK4, STXBP1, SUN2, TACR1, TCAF2, TCF15, TGFB2, TGFBR1, TNF, TNIP2, TP63, TP73, TRADD, TRAF7, TRPM4, UBC, UBQLN4, URI1, UTRN, VAMP7, VNN1, VPS4B, WEE1, WNK1, WNT11, WNT2B, XPO1, YBX1, YWHAE, ZC3H10, ZNF345, ZNF385A, ZNF451
Column: bt-30-1-98-supple2.xlsx-GO_BP-Unnamed_514

Genes (255): ABCB4, ADGRE2, ANG, ANKRD1, AOPEP, AOX1, APP, ARFGAP1, ARRB1, ASCL1, ASH1L, ASIC2, ATG13, ATP23, ATP5IF1, ATP6AP1, ATP8B4, ATXN10, AURKA, BAG4, BAG6, BCL2A1, BCL6, BDH2, BDNF, BMPR2, BTG1, BTG2, CARD9, CAT, CAV3, CCL19, CCL5, CD22, CD36, CD4, CD40, CDC73, CFAP44, COL28A1, CPNE3, CUL5, CYTH2, DCAF11, DGKZ, DHX33, DNAJC1, ELOVL5, EMC10, FAM32A, FBXL3, FBXO22, FFAR2, FGD3, FOXH1, FOXP3, FRK, FTHL17, FZD1, GAB2, GAL, GBX2, GDF1, GHSR, GJA5, GLP1R, GM2A, GMPR2, GNAI2, GP1BA, GPR18, GPR37L1, H2AC25, HDAC4, HDAC7, HGF, HINFP, HMGA2, HNRNPU, HOXD9, HPS4, HSF1, HSPG2, ICAM1, IGFBP3, IL1A, IL22, IL36B, IL6, INSIG2, IQGAP1, IRF3, ISY1, ITGA1, JAK3, JUN, KANK2, KAT2B, KCNN1, KIF20B, KLHL24, KMT2E, KRT7, LAT, LEF1, LIFR, LIG4, LPIN3, LST1, MAGI3, MANF, MAP3K3, MAPK3, MAPT, MATN2, MAVS, MDFI, MED1, MEF2C, MICB, MRPS22, MT3, MUC5B, MYO1C, MYPN, NABP2, NAP1L4, NCBP1, NCK1, NDUFC1, NFIC, NLRC5, NOP53, NOTCH1, NPEPPS, NPR1, NPY5R, NTRK2, NUDT13, NUMB, OR1E2, OR2S2, OR6C70, P2RX1, PAX7, PCDHB13, PDHA1, PEX26, PGAM1, PGC, PHGDH, PIK3C2A, PIK3CA, PIN1, PITX3, PLA2G1B, PLAU, PLCE1, PNPT1, POC1A, POLR2D, PPP3CB, PRDM1, PRKACA, PRKD2, PRKN, PRPF19, PRPF38A, PSMA4, PSMB2, PSMB5, PTGER3, PTPA, PTPRJ, RAB27A, RAB3GAP2, RAC1, RAC2, RAF1, RASGRF1, RBBP7, RBX1, REG3A, RGS17, RIPK2, RMI1, ROCK1, RORB, RP1, RP1L1, RPLP1, RPTOR, RTN4, RUVBL1, S100A12, SAA2, SACK1H, SDCBP, SEC13, SEMA5A, SEMA7A, SENP3, SERPINB3, SIGLEC16, SLAMF8, SLC11A1, SLC4A7, SLC9C1, SMAD1, SMAD4, SMARCA1, SMARCA4, SMG7, SNAI2, SOX11, SPAG4, SPATA31E1, SPTA1, SRCIN1, SRGAP2C, SSC5D, SSH3, STIM1, STK24, STK3, STXBP2, SYK, SYNJ1, TAOK1, TAS1R3, TBXA2R, TGFB3, TGFBR2, TLR9, TMEM102, TNFAIP3, TPR, TRIM29, TRIM72, TRIP11, TUBA8, TUBB8, UBE2I, UHRF1, VANGL2, VIP, WEE2, WNK4, WNT10B, WNT9A, XIAP, YWHAE, YWHAG, ZFP36L1, ZMAT3
Column: bt-30-1-98-supple2.xlsx-GO_BP-Unnamed_515

Genes (256): AASDHPPT, ACER2, ADIPOR1, ALX1, AMPD2, ANOS1, APC, APOA1, ARHGEF39, ARL2, ARRB2, ATP2C1, ATP5F1D, ATP6V1A, ATP7B, AXL, B3GAT3, B9D1, BAG4, BCAS3, BCL11A, BMF, BMP7, C1QB, C2CD5, CALCA, CALM3, CAPRIN2, CARTPT, CCL21, CD209, CD44, CDC42, CDK14, CHCHD10, CLEC9A, CMKLR2, CNNM2, CNOT6, CPNE1, CPTP, CRB2, CRIPT, CUL5, CXCL1, CXXC1, CYP4F2, CYTH1, DEFB132, DGKE, DNAJB2, DUSP26, DYNAP, DYNC2I2, EXOSC3, FAAP24, FBXO7, FFAR2, FIGNL1, FKBPL, FOXL2, FZD7, GALR1, GAPDH, GATA6, GDF2, GJA1, GLI2, GLRA1, GLRA3, GLRX5, GMFB, GMFG, GNAO1, GPR157, GXYLT2, HACD3, HDAC3, HEG1, HMMR, HOXD10, HSP90AB1, HSPA8, HTRA2, IGFBP4, IK, IL1B, IL37, IL6R, ING5, INTS7, IRF4, ITGA5, JAGN1, JARID2, KCNK10, KCNK5, KCNN2, KRT8, LEF1, LHX2, LHX6, LIMK1, LIMS1, LIN9, LRP11, LSM10, MAGI3, MAIP1, MAPK11, MATN3, MB, MBD2, MDM2, MEN1, METRNL, MFHAS1, MID1, MLF1, MMP20, MT-CYB, MYO6, NASP, NCK1, NDUFC2, NDUFS3, NELFE, NFKBIZ, NIN, NKAP, NKX3-1, NLRP9, NMUR2, NOCT, NPLOC4, NPR2, NR4A2, NRAS, NSDHL, OAS2, OCA2, OR1A1, OR4N2, OTUD7B, P2RX7, PAK2, PAPPA, PARD6A, PCDHB12, PCOLCE2, PDGFRB, PDHA2, PER2, PHB1, PI4KA, PIEZO1, PIH1D1, PIK3CB, PIK3R1, PKIA, PLAG1, PLAUR, PLK1, PML, PNP, POLR2E, PPP2R5A, PPP3CC, PRDX6, PRKDC, PSMA7, PSMB3, PSMB6, PSMD9, PTEN, PTGER4, PTPN1, PTPRK, PYDC1, RAB27B, RAB8A, RAD18, RAF1, RAP1A, RARRES2, RARS2, RASSF2, RBL1, RBM19, REST, RFX4, RIPK1, RNF114, ROCK1, RPGR, RPL24, RPLP2, RSPO1, S100B, SAA4, SCN7A, SDF2, SEMA6A, SEMA7A, SERPINB4, SFRP1, SIX1, SLC36A3, SLC4A8, SLC7A11, SLIT2, SMAD1, SMAD2, SMARCA2, SMO, SOD1, SOX2, SPAG9, SPDYA, SPOCK1, SPTAN1, SS18L1, SS18L2, STAR, STK11, STK4, STXBP3, SYCE3, SYNJ2, SYP, TAC1, TAOK1, TBX21, TBXAS1, TCF21, TGFBR1, TGFBR3, TJP2, TKFC, TM9SF4, TMBIM6, TNFRSF11A, TNKS, TP63, TRARG1, TRIR, TRPV1, TTK, TUBB2B, UBA5, UBE2L3, WNK3, WNT9A, WNT9B, XCL1, YWHAG
Column: bt-30-1-98-supple2.xlsx-GO_BP-Unnamed_516

Paper: PMC8724844 (part 105 of 138)
